Source: Rummagene, which extracts columns of genes from supplementary tables. Genes are given as human symbols even where the study used another organism, and not in the table's order.

Genes (28): LRRC25 SCAP MYEOV SLC10A2 ZNF454 FSTL1 ICOS AKT3 OGG1 NCAN HTR1E HPD TM4SF4 ADAMTS13 TDRD5 GREM1 HTR3D SLC10A4 PDE4C KCNG3 SNX9 NPTX2 RNF121 BHMT KCNC3 PTPRN2 ALDH1A2 SIGLEC9
Column: v1.xml-Table_3-Unnamed_1

Paper: PMC8925129
